Gene lists read by software from the paper's tables and supplementary files (Rummagene). Names were converted to human gene symbols, whatever the organism studied; row order is not kept.

Genes (7): BIVM-ERCC5, CEACAM20, FOXN1, GAPDH, PAK6, RGPD2, SULT1A3
Column: Table_1.docx-0-Primers
Caption: the relative gene expression levels (26). The primers used for RT-qPCR are listed in **Supplementary Table S1**  Click here for additional data file

Genes (17): AKR1C4, ALPI, C8orf44-SGK3, CACNG4, CEACAM7, CSH2, CT45A5, FOXN4, GPR20, HSD17B2, MAGEC3, MB, MEOX1, NT5C1B-RDH14, PCARE, SEMA5B, SULT1A3
Column: Table_1.docx-2-Genes
Caption: the relative gene expression levels (26). The primers used for RT-qPCR are listed in **Supplementary Table S1**  Click here for additional data file

Genes (19): AMY1C, BHLHA15, BIVM-ERCC5, COL26A1, CYP4F2, DACT3, DHRS2, DPYSL3, GOLGA6L1, GOLGA8R, H2AC1, KLHDC7B, KRT33B, LILRB3, NKX2-8, NT5C1B, PRPH, RIMBP3C, SETDB2-PHF11
Column: Table_1.docx-3-Genes
Caption: the relative gene expression levels (26). The primers used for RT-qPCR are listed in **Supplementary Table S1**  Click here for additional data file

Genes (17): AKR1C4, ALPI, CHRNA4, FOXN4, HPX, HSD17B2, LGALS9C, MAGEC2, MAGEC3, MEOX1, MYCN, NCALD, NPY4R, PCARE, PRDM16, RPL17-C18orf32, VHLL
Column: Table_1.docx-4-Symbol
Caption: the relative gene expression levels (26). The primers used for RT-qPCR are listed in **Supplementary Table S1**  Click here for additional data file

Genes (20): BHLHA15, BHLHE41, BIVM-ERCC5, DACT3, DHRS2, DPYSL3, GOLGA6L1, GOLGA8R, GSTT2, KLHDC7B, KRT33B, LILRB3, MAP2, NGFR, NKX2-8, PRPH, SETDB2-PHF11, SLC30A2, TBC1D3H, TMC3
Column: Table_1.docx-5-Symbol
Caption: the relative gene expression levels (26). The primers used for RT-qPCR are listed in **Supplementary Table S1**  Click here for additional data file

Genes (15): AMY1C, ATOH8, CEACAM20, FOXN1, HSPE1-MOB4, LOC102724594, LOC107987425, NME1-NME2, NPY4R, OLFML1, OR2B6, PAK6, RIMBP3C, SMIM11, ST20-MTHFS
Column: Table_1.docx-6-Symbol
Caption: the relative gene expression levels (26). The primers used for RT-qPCR are listed in **Supplementary Table S1**  Click here for additional data file

Genes (17): ANGPTL4, C8orf44-SGK3, CEMP1, CT45A5, FSBP, HMOX1, KIR2DL5B, LOC100653049, MT1E, MT1F, MT1X, MT2A, NPIPB3, RAB3A, RGPD2, SULT1A3, ZHX1-C8orf76
Column: Table_1.docx-7-Symbol
Caption: the relative gene expression levels (26). The primers used for RT-qPCR are listed in **Supplementary Table S1**  Click here for additional data file

Paper: PMC8185278
